Paper: PMC6170256
Source: Rummagene, which extracts columns of genes from supplementary tables. Genes are given as human symbols even where the study used another organism, and not in the table's order.

Column: main.nxml--Unnamed_0
Caption: ROS to damaged mtDNA and serological markers of systemic inflammation in the LARC-RRP patients (**Table 3**)  Circulating ROS to Damaged mtDNA Ratio and Correlations with Circulating Inflammatory FactorsCRP†CD40CX3CL1CXCL1CXCL2CXCL5IFNG (IFNγ)IL1RN (IL1ra)IL4IL10IL12BS100A8TNF (TNFα)TNFRSF1A (TNFR1)TNFRSF10B (TRAILR2)TNFRSF10C (TRAILR3)
Genes (10): CD40, CRP, CX3CL1, CXCL1, CXCL2, CXCL5, IL10, IL12B, IL4, S100A8
